Paper: PMC6286508
Gene lists read by software from the paper's tables and supplementary files (Rummagene). Names were converted to human gene symbols, whatever the organism studied; row order is not kept.

Column: 13287_2018_1085_MOESM1_ESM.docx-1-Target_gene
Caption: siRNAs targeting YAP, TAZ, or negative control siRNA [2**1**]  Table S1. Sequences of siRNA oligonucleotides. Table S2. Sense and antisense primers for real-time PCR (DOCX 29 kb)
Genes (8): GTF3A YAP1 RUNX2 COL1A1 CCN2 SOX9 CCN1 BGLAP
